Paper: PMC11166704
Source: Rummagene, which extracts columns of genes from supplementary tables. Genes are given as human symbols even where the study used another organism, and not in the table's order.

Column: mmc2.xls-Normalized_RPPA_Data-Gene_ID
Genes (145): SOCS1 JUN PTEN PRKAA1 MAP1LC3B RET NOTCH1 SRC AXL FOXK2 FAS ANXA1 RRM2 KLF4 ALDH2 TP53 ATG7 CTNNB1 NCOA2 MYC CDH2 FOS ALK DKK1 PDK1 ITGB4 SNAI2 KDR VIM HDAC6 STAT3 EGFR STAT6 IGF1R CCNC ATG3 CHAF1A TNFSF11 GLDC CDH1 SCD BRAF ALDH1A1 LDHA CD24 EPAS1 BCL2L1 JAK1 PDGFRA ZEB1 PTK2 AOX1 PRKAB1 MED12 FGFR1 CAV1 ITGAV CLDN1 HDAC1 STAT5A GATA3 PKM NCOA1 CTBP2 HIF1A ITGA4 YAP1 PDGFRB SMAD2 MAPK8 LCN1 ITGA5 MAP1LC3A CHEK2 GLS FOXO1 HK2 S100A7 SOX2 CHEK1 SOX9 BCL2 CASP3 BECN1 EP300 KIT STAT4 ILK PTGS2 PHF8 LRP6 BAD TWIST1 TSC2 NCOA3 TJP1 BRCA2 PGR SHC1 BAX MET LAMC2 ATR ITGB3 SIN3B ATM MTOR MAP2K1 EZH2 PPP1R10 MKI67 IDH2 ITGB1 NFKBIA CDKN1A BAK1 SERPINA1 SRD5A1 PHGDH MAP2K6 PIAS1 AR CYP19A1 FBXO11 ESR1 PIK3CA STAT1 CREBBP ERBB3 BRCA1 AURKA CDKN1B RB1 CASP7 ASH2L HDAC3 MMP9 MED1 S100A4 MED23 RPS6KB1 ERBB2 HDAC4 ATG12 YWHAZ
